Paper: PMC10141793
Source: Rummagene, which extracts columns of genes from supplementary tables. Genes are given as human symbols even where the study used another organism, and not in the table's order.

Column: main.nxml--SPAR_Capacity
Caption: results of the SPAR index, which show a strong inter-capacity correlation, are shown in **Table 8**  Summarized results for the strong correlated SPAR capacityC1C2C3C4C5C6C7C8C9C10C11C12
Genes (8): C12orf57 C4A C9 C2 C7 C6 C5 C3
